Gene lists read by software from the paper's tables and supplementary files (Rummagene). Names were converted to human gene symbols, whatever the organism studied; row order is not kept.

Genes (5): ACVR2B, BMPR1A, GDF2, SMAD4, TMEM100
Column: ijms-22-06364.nxml--Unnamed_0
Caption: discuss these preclinical animal models and in vitro models in more detail (summarized in **Table 1**)  Overview of BMP signaling components that function in lymphatic vessel (LV) biology in mouse (M) and zebrafish (ZF) models or lymphatic endothelial cell (LEC) culture experiments (C)BMP ligandsBMP9BMP type I receptorsALK3BMP type II ReceptorsACTRIIBIntracellular effectorsSMAD4TMEM100

Paper: PMC8232321
